Paper: PMC7040214
Source: Rummagene, which extracts columns of genes from supplementary tables. Genes are given as human symbols even where the study used another organism, and not in the table's order.

Column: jrd-66-049.nxml--Gene
Caption: of inflammatory cytokine and receptor genes in the caruncles at parturition. As shown in **Table 2**  Transcripts upregulated and downregulated in caruncle tissue at spontaneous parturition compared with induced (DEX group) parturitionCCL8CCL2CXCL8/IL8IL1ACXCL1/GRO1OSMCCL24IL1BCCL4CCL17IL27CXCL5CCL3CCR8TNFRSF11BCXCR2CCL22CXCL10IL1RNCCR5CCR2CSF2TNFSF4CCL1TNFTNFSF11SPP1CCR4TNFSF10CX3CR1CCR1IL2RGCCR3CCL26AIMP1IL17BCCL5
Genes (7): ACTB, CCL2, CCL5, CCL8, CCR1, CCR5, ITGAM

Column: jrd-66-049.nxml--Symbol
Genes (35): AIMP1, CCL1, CCL17, CCL2, CCL22, CCL24, CCL26, CCL3, CCL4, CCL5, CCL8, CCR1, CCR2, CCR3, CCR4, CCR5, CCR8, CSF2, CX3CR1, CXCL10, CXCL5, CXCR2, IL17B, IL1A, IL1B, IL1RN, IL27, IL2RG, OSM, SPP1, TNF, TNFRSF11B, TNFSF10, TNFSF11, TNFSF4
